Paper: PMC8674690
Source: Rummagene, which extracts columns of genes from supplementary tables. Genes are given as human symbols even where the study used another organism, and not in the table's order.

Column: DataSheet3.xlsx-Raw_data_figure_1a-b-Gene
Caption: Click here for additional data file
Genes (1588): BPGM, PIK3AP1, LALBA, TAGLN3, ETV6, LRRFIP1, CGN, ZNF274, TENM4, NALF1, PNPLA1, DENND2D, GSN, BHLHE41, IFFO2, TMCC3, RORA, PPP2R2D, SORBS1, ZNRF2, ANK1, SGK3, IQGAP1, RIC3, BEST3, OR9Q1, IL34, CLDN10, GALNT5, IRX1, FBXO5, APBB1IP, NEURL3, ACTRT2, NHERF1, C6orf58, MCOLN2, ATP8A2, SAMD10, PLEKHG6, LBX2, CCDC40, CLMN, DLC1, NCAPG, TNFSF14, FAM107B, RRM2B, ATF7, TMEM243, CERS6, STK31, LAMA4, PAX3, MEGF11, EXT2, S100A12, CCDC6, CACNA1C, TLN2, EIF4G1, DAAM1, SH3PXD2B, TRIM15, PIGT, FPR3, CAMK1G, HTR1E, TAS2R38, PARP4, BLK, NKAPL, CSRNP3, QTGAL, PDXDC1, PROM2, GSE1, JAZF1, SPATS1, MAN1C1, ICAM2, CLEC1A, CBS, OC90, TNFAIP6, LIF, NMNAT3, DUSP1, OR51E2, ST7, ZIC4, DGKI, SH2D2A, ABCC1, PIP5KL1, DDAH2, VSTM4, DHRS9, HK1, NOP58, NTN1, GFPT2, SGCE, PRMT8, SLC18A2, MAMSTR, PDF, ZMAT4, STK4, GPX5, PIK3C2B, IRS2, DAPK3, PCDHGA4, APP, TNK2, ZNF667, CCL2, TENT5A, RBBP8NL, EPPIN, DPP10, DOCK4, FSD1, AP2A2, PTPRN2, GNG7, C1S, MARCO, COCH, ST8SIA3, NFIA, PPP2R3A, TMEM64, TRAT1, VNN2, ARFRP1, GPLD1, HDAC4, ASCL2, PCDHA7, AFDN, ATP6V0D1, DUSP22, NKAIN3, CASP10, AQP9, HSD17B12, KCTD10, HSPG2, CXCR5, ACTR3, NEIL3, PLEC, KLHDC7B, ANXA2, SLPI, PIGZ, DDR2, AUTS2, SLC6A6, PDE4D, WWP2, KCNQ1, MEIOC, NPAS2, ACSBG1, OSBPL3, PCDHA2, PWWP2B, TBC1D22B, JAKMIP3, SHMT2, DCTD, GTF2E1, HOXA3, TFAP2D, MCTP1, ITGA8, FBXO44, EFCAB9, MEGF10, RGS7, TCF7L2, SPTLC3, FNDC4, GALNT17, CHCHD6, UBXN11, SP1, RASGEF1A, PXDC1, PDLIM4, NADSYN1, RNASET2, GALNT2, GLIS1, DYSF, PCSK6, RUVBL1, SLC13A5, BIRC5, SMPD3, TRPM8, GMEB1, WWTR1, LRIG1, ADARB2, SNTB1, ZBTB7B, TLX3, TNFSF13B, CHRNA6, GALNT18, COL9A2, IKZF1, GATD3, SLC38A1, MAML2, BICDL2, DENND1A, FOXP2, KCNA1, MYO15A, WARS1, PCED1B, RPTOR, LEPR, GPR132, SDF4, SFTPB, ALLC, TRAPPC5, KCNMA1, RARRES1, SMYD4, BTRC, FILIP1, SLC16A3, GGT6, BIN2, GIGYF2, SPRR2G, AP3S2, WIPF1, ZC3H3, CLXN, ERICH1, TUBGCP6, S100A3, LHX6, HOXA6, BICD1, CUEDC1, SMIM3, ANO2, KCTD1, SLC9A3, FEZ2, RNF216, ZNF827, SPRED2, ZFR2, MALL, COL21A1, PTPRS, KIDINS220, CD28, GJC2, ARHGEF17, UNC5D, KIRREL3, PIK3R5, RAPGEF1, ADAM19, RAPGEF5, PITPNB, OR5AS1, SH3GL1, KIAA1217, TNIP2, C3, STAT1, SLC4A11, BARX2, SKI, PHACTR2, CD63, HAVCR1, PRKCB, MT2A, RFTN1, CLOCK, HLA-B, KCTD12, OPCML, TSPAN18, PENK, CHST15, VOPP1, UCK2, INSR, KCNN2, CLDN14, MPRIP, PDE11A, FUT2, ADA2, P3H2, ISG20, NEK6, TTC19, ALOX5, SLITRK1, VCAM1, PEX14, CASP1, SLC17A6, FURIN, UTP4, MAP1LC3B2, ANKRD10, USP35, PPARD, CAB39, P4HA2, AKT3, GDNF, PNOC, RASSF5, ANKRD55, TAF1B, RAB8B, GAPDH, ICAM5, LRP5, MACROH2A1, HES5, DAXX, CASP9, ATF7IP, CDH13, OR8U8, RIN2, PCNX2, SYTL3, IFI35, IL4R, AMHR2, PRRT1, SH2D4A, IL1RN, ZHX3, OAS2, SERPINB12, PACS1, ANXA4, CUL9, ZCCHC14, SIM1, RASSF1, RPS8, CD163L1, GRXCR1, PATZ1, CYP4X1, KCNMB2, IFNLR1, SPEG, DEPP1, SOX1, CYP3A43, GRM1, CST7, PHF12, MUC13, KCNS2, ITGB3, RELN, NTNG1, MYO3A, TAGLN2, PDE8B, DOCK2, NSD3, RASSF2, PRKAR1B, GAB1, GCSAML, RUBCN, CADM2, ABTB3, PCDH8, APOL6, MAP3K11, PROZ, LMF1, KIAA1143, EPB41L1, FCRL4, CARD16, SCMH1, AQP4, RIN3, PSORS1C1, SH3RF2, MLC1, SORCS2, ARHGAP21, TIPE2, CIPC, TRIM31, RNF220, NRCAM, CIMIP4, LGALSL, SH3RF3, TRIM10, POLK, ZNF454, IQSEC1, PBX1, CAPSL, RSRC1, PHRF1, SLC27A6, PCDHGA1, LRG1, ALX1, RHOG, PTHLH, EIF4E3, DCTN1, VAMP5, EHD1, CHODL, NAALADL2, TBX20, MBNL1, S100A8, LHFPL4, CHL1, EVI2A, APOL1, AKR1B1, ACTL6B, JCHAIN, DLG5, NSMAF, MB21D2, GPR15LG, TNXB, MGP, ATP6V0A2, SPRR2D, ARTN, MAP4K1, TP73, MUC6, IFNAR1, GMDS, SH3BP4, SMOC2, BDNF, SDK1, ADRA1B, CHLSN, TTC7A, TMEM120B, ENSA, ERBB4, FMNL2, DDAH1, ANKRD11, SLC37A1, KCNA4, IL1B, ABL2, MAML3, MS4A3, LPIN1, ABCC3, VN1R1, CACNG8, SLC5A1, RBFOX1, KCNA6, ZNF662, SLC4A4, MAP4, MKLN1, FARS2, NCAPH, CRYL1, RGS17, RELL1, FCRL3, IL7R, CD9, SYPL1, BPIFA1, CDH9, LHX8, CDC25B, DTNA, ANXA2R, BRPF1, SIRPA, GIT1, LAMA3, TRIO, IQCE, MAPK4, ZC3H4, HEPACAM2, MCC, ATXN7L1, MLXIPL, ZNF385B, RAB11FIP3, SLAMF8, INPP5K, SLC41A3, DHCR24, RORB, TENM2, ADGRE3, CA3, IGSF21, COL24A1, DHRS3, KRT3, MAX, CX3CL1, TRAF1, TAGAP, GCNT2, NUMA1, LEP, PFKFB3, MYO16, C1RL, WDR49, HLA-DPA1, TSPEAR, PARD3B, TNFAIP8, GRIP1, ESPNL, KRTAP2-4, CPNE7, IL32, GREM2, ADGRV1, UNKL, SDR16C5, SLC17A3, MTA2, SRC, PPT2, IL27, MXD3, CCDC43, PPAN-P2RY11, BABAM2, TNFSF13, AGK, CORO1C, RABGAP1L, MAP3K5, GAL3ST1, TCERG1L, ZPBP2, GARIN3, HOXA5, BNC2, AZU1, OPA1, TRIM38, NOD1, CCM2, COL8A1, PRICKLE2, UBE2O, UAP1L1, C2CD2, NEK9, RHOBTB3, CLVS1, NRG2, SLC6A18, FOXK1, PLSCR4, ARHGAP22, LGALS1, CNTNAP5, IL21, TRPC7, TRIM58, HS3ST3B1, STC2, S100A2, AGAP1, TTC39C, ARF1, NPFFR1, ARHGAP1, CLDN17, ITGAE, PHC3, IGFBP6, BAHCC1, FAM110C, PADI4, CTBP2, AGXT2, HOXB9, CLEC2B, CFDP1, SH3BP2, GHSR, SIGIRR, PHLDA2, EFNA5, TMEM266, SLC2A5, GCSAM, TRPV2, NEURL1B, TFPI, ATP11A, CA10, IGDCC4, DOCK9, CTSZ, PTPRR, PFKP, IL20RB, APOLD1, SCARA5, THEMIS2, MED1, MGMT, ACAP2, UVRAG, LOX, NMT1, MSI2, LGALS9, ZBTB4, CDO1, SBF2, BMPR1B, CA9, SSBP2, SH2D1B, JADE2, SPATS2L, MOB3C, TBCD, AQP1, SLCO3A1, FAT1, MVP, METTL13, TOM1L2, INPP4B, MSX1, TBC1D14, TIMM23, KRTAP1-5, SEL1L3, EVA1A, ZNF577, JDP2, NLGN1, USP44, HLA-DOB, TNN, SEMA3B, CUBN, GINS4, OGDH, ZNF516, DPP6, GRAMD4, NOS1AP, SBNO2, SERPINB1, IL6R, MYH6, HOXB7, SYNGAP1, PMVK, ADNP, PDE7B, RFFL, SLC25A25, SYTL2, MAST4, MOV10L1, MEFV, FTO, GFAP, SH2D7, PLEKHG4, HMGA2, ADAMTS17, ITGBL1, CEP112, SOCS3, DIP2C, ARPC1B, MMP27, PLEKHN1, CBY2, TBX2, TNFSF10, ZNF217, NHSL1, RASAL3, VWC2, GABRR3, SLFN12L, TMPRSS12, BTBD16, DYNC2H1, AGAP3, CCND1, LACTB2, LSP1, CBLN4, RTN4RL2, CD68, KREMEN1, HS3ST5, SBK1, OLFM4, FSTL4, RASSF4, BMP1, ESR1, CDHR2, MYO1G, SLC6A5, LGALS2, PCBP3, CSMD2, HLA-F, ERC2, ARMC2, DLGAP4, ZNF703, NRP2, KRT72, FAM168A, HOXA4, UBD, SAP30BP, VNN1, OXSR1, NRXN2, DERL1, SMAD7, NNMT, EMX1, CUX1, UBE2L6, INPP5A, PHLDA3, H6PD, NRXN1, SLC22A4, C20orf141, PTPDC1, NDE1, HEG1, ITPR1, MTHFR, CHD9, DCP1B, TSPAN8, ARHGAP26, PACRG, IRF8, ANKRD33B, GRM3, DYNC1H1, MYH9, SPINK13, KCNH2, CASP8, SMAD6, PLEKHG7, ZIC1, RFLNA, B4GALT1, CRABP1, KIF13A, B4GALNT3, POU6F2, SPRR3, RAB25, AIF1L, GFI1, IL16, PLOD3, TASOR, CFAP45, ZFAT, OR51F2, CCL20, SEMG1, LOXL2, CHD1L, CAB39L, TCF19, BTBD19, CLEC14A, SH3RF1, SINHCAF, NOL3, DUT, DUSP14, B3GNT2, LOC728392, TLR6, ADGRL4, CXCL8, RUNX2, DNAH9, CAMK2D, ZSCAN18, UBC, IL1RAP, FERD3L, PCDHB3, GTF2A1L, C10orf90, TNR, NOD2, SLC13A3, CD14, ATP10A, TBC1D16, HOXB3, DCDC2, ANKS4B, SORCS3, TINAG, RERE, ACTL8, PHF21B, CHST11, BORCS5, IFT81, TM4SF1, DRAXIN, CDON, FCMR, DOC2A, NAV2, SLC17A2, VANGL1, CXCL3, HIVEP3, TRIM29, XRCC3, MACF1, CTNNA2, RAB40C, INHBA, PRDM16, DIXDC1, CXCL2, TEKTL1, BCAM, NR3C2, GLYAT, TEAD1, MYT1L, FGF6, CYTH4, DENND3, NKAIN2, TMED10, RIMBP2, RANBP3L, SLC15A4, CBFA2T3, LRRC8D, SELPLG, DNAH17, MAP3K20, PDE4C, IQCK, SLC45A4, TBX5, RBFOX3, OXCT1, NAA25, APBB2, SLC8A1, ADAMTS1, WHAMM, CLIC5, MSRA, SLC43A3, LIPC, F2, MAP2K2, SLC2A9, DAPK2, KRTAP27-1, NEDD4L, FGGY, HLA-DPB1, PCDHGA2, GMIP, SCHIP1, ATP8B3, WDFY1, GABRA4, OR51A7, CCNY, DPYSL2, CYFIP2, OVCH2, OTOL1, TANC1, CAVIN3, CCL5, TSC2, SH3PXD2A, PANK1, RGS6, MYOZ3, PI3, ZC3H12A, CAPN12, MOB3A, SCARB2, CASZ1, TNFRSF8, SOBP, MTMR14, SPTBN1, PRKCG, CATSPERT, MPO, ANKS1B, LCE2A, ADAM28, PON2, ABCA8, FBN2, TMEM132D, UBR4, CST9, ENO1, CNTN5, SLC35F2, ESYT2, AKAP10, WIPF3, MGLL, CD82, CYREN, HRH2, VPS35L, ATG7, KRTAP13-3, SHROOM3, SH2B3, KDM4B, CALB1, ITGB8, HLA-DRA, GJB2, TECPR2, IGSF11, FMN2, IL12RB1, PRKCE, GRK5, RUNX3, PSTPIP1, NFIB, PI15, PPDPFL, MGAT5, C1QTNF4, GNA11, SPAG17, ITGA2, RASSF6, PSMB8, PTGS1, MTA1, CDC14A, SDK2, ARHGEF16, FHOD1, VPS25, UBAC2, ADAM12, XPNPEP1, MOG, PRKCA, SEMA3C, CELF2, PDLIM1, ZC3H7B, KRTAP19-8, THSD7B, FCRLB, PGK2, BGLAP, C19orf38, BARHL2, CDYL, PIP5K1B, PODXL2, PMEPA1, CCDC12, LONRF2, RARA, PDE4B, KIAA0513, ZEB2, EHBP1L1, KSR1, EPB41L4A, IL17RE, DNMBP, PLAAT4, SMG6, FHIP1A, VPS13D, SLC22A23, SESN1, SACS, SGSM1, TLN1, GPRC5C, P2RY6, BST2, TJP3, GREB1, RCAN2, HRNR, TTYH3, DOCK1, NFE2L3, PTX3, IRF2, ZBTB7A, ZNF395, HMGCLL1, ZFPM2, CD300LB, CSGALNACT2, ATP10D, LCP2, UNC13C, MAD1L1, GANC, SLC24A4, RIMS1, ATXN1, RGS14, RASAL2, TLE3, LPP, UBTD1, PALM, CMIP, RALGDS, LGALS12, PLD1, NLRC5, UBE2Z, SORL1, HIVEP2, KCNH7, TM4SF4, ENTPD7, LRP1B, TRIM27, SMURF1, WWOX, ADCY9, WIPI1, KHDRBS2, PARP8, TNS1, LTBP1, PTGDR, ANKS3, N4BP2, CLEC3A, RBM4, THAP4, SLC9A9, SCARB1, SLC7A14, LRMDA, PITHD1, OSMR, ROR2, HLA-DMA, LMNTD1, CALCOCO2, DOCK10, HK2, CFAP20DC, PHACTR1, FOXN3, ZDHHC14, TXK, OPRK1, ASAP1, NPS, C8orf34, SERPINA1, SEMA6A, TTC7B, ACBD4, IGF2BP3, ETS1, NOP2, SYNJ2, TAP1, KRTAP24-1, KCNAB1, FOXP1, MTHFD1, LAT2, ABCC9, APPL1, CPAMD8, ACLY, NPNT, CCL24, SECTM1, PFDN5, AKAP13, FBXL16, PITX1, HPCAL1, B3GALT5, ODAD1, EPDR1, FMNL1, RYR1, ARHGEF3, COL18A1, CELF4, TPGS1, OR8D2, NCOR2, EDEM1, ARHGEF10L, MBP, IQUB, STK40, EVX1, CAMK2A, TSNARE1, TMCC1, CDKN1B, GBP4, SLC43A2, PSMB9, KDM2B, HIPK2, RIN1, GFI1B, GUK1, OTP, SAMD12, CCHCR1, ZFAND2A, ERP27, TMEM108, AOPEP, TNFRSF9, LMAN1L, TJP2, BCL6, ANK2, ASPSCR1, TTC39A, CARD11, KNDC1, DUSP5, ACOXL, SAMD4A, MGAT5B, C1orf21, ZNF560, IL33R, SLC12A9, BAIAP2, YPEL3, EBI3, CHRM3, CABLES1, IGSF9B, TIAM2, STARD13, CHKA, RNF149, NCOA4, TH, SCFD2, HCK, TBXAS1, BLTP3B, SETD7, ERN1, SSUH2, CAMKK2, CSF2, UBR3, MAP6, PANX1, PIP4K2A, CHRM2, PLLP, ARL4C, P4HA1, DCD, TRIM2, NIBAN3, VEGFA, RNASE7, MAZ, HDAC1, SUFU, FNIP1, NFKBIE, SMOX, SMCO4, ZSWIM1, EMP3, STK39, ZNF233, SNTG2, EPN1, MTARC1, KRTAP21-1, PRORP, STARD5, LPCAT1, RUNX1, PPP1R18, NR2E3, OPRM1, TANGO6, TAFA2, CEP43, SPRR4, CYP19A1, CD109, ADAT3, BIN1, PPP2R2B, CBLN1, HRH1, SLC34A1, SLC25A2, BAALC, NKX6-2, NR0B2, PDZD2, MBD6, VEPH1, N4BP2L1, MFSD1, PITPNC1, CALHM3, OR5P3, REG1A, IFI16, NAV1, MYO1E, CYTH1, KCNT1, LAMP3, CREB5, TMEM141, RNF44, PFN3, LINGO3, STAT5A, PHF21A, ZC3H12D, RGS12, S100A10, BMERB1, NEDD9, RAB11FIP1, SMAP2, MET, LPXN, BCL3, CPLX2, THSD4, EPB41L2, CTNND2, SCN1B, HTR3A, CCN5, MMP20, CCR6, IL31RA, GAS2L1, MICAL2, KCNIP4, M1AP, PLEKHH3, LRFN1, RAB3IP, PRKG1, SMC4, NSD1, PCLO, GTF2H3, ETS2, MRTFB, PPP1R17, PANK4, SND1, FERMT2, EGLN3, GRIK3, SYT9, NGEF, SIRPB1, SRPK2, NT5DC3, PACS2, LAPTM5, MTRR, HDAC9, NR1H4, RBPMS, CAMK2G, LY9, ARHGAP24, VAMP2, TMC8, SNX29, CCN4, NRG1, URGCP, SLC49A3, AFF3, CCDC70, SYNPO2L, SPRR1B, SHQ1, CDCP1, PEX6, LRRC2, SUSD4, LASP1, NGLY1, AFF4, CDH8, ZNF177, IFI27, GET1, PLEKHA7, KLF6, HHLA2, CLC, ALDH3B1, DAB1, CPNE1, PRAG1, CPNE5, HDAC5, SLC22A5, TP63, COL6A5, USP7, TPCN2, LIX1L, CD44, PTEN, MLKL, CLEC10A, PKD1, CHI3L2, DMRT1, FXYD3, ATP1A1, OTUD7A, CASS4, THADA, MS4A6A, CAV1, NXPH1, COL1A1, SLC39A2, KLHL33, ATP2B4, PDILT, CACNA2D1, TMEM80, S100Z, TSPAN9, ITGAL, MAP3K1, RTEL1, HECW1, EMC3, DNASE1L3, IQCJ, AEN, P4HA3, TBC1D8, JAKMIP2, CYP1B1, BICC1, TNFSF9, VAX1, SETBP1, LRRC25, DOCK6, FCRL1, NT5C2, PARD3, SYNPO, PAK6, PDE1A, ADAM29, KCNIP2, SCNN1A, CRISPLD2, NECTIN4, NMUR2, HAVCR2, ASAP2, AHNAK2, CPEB3, TDRD10, KLF13, AFF1, SLC18A1, FHIT, MS4A13, SNCAIP, PAG1, EPB41L5, BSG, EFHD2, FANK1, PPFIA4, IRAG1, COL23A1, ARL6IP5, FBLL1, CACNB4, POU2F2, CYTH3, CYSTM1, CENPF, TMEM79, CACNA1G, DGKA, MAEA, TRIM14, KCNAB2, SPATA18, RPL12, CRYM, GALNT9, TMEM132C, DDO, OSBPL5, PAPLN, ROBO1, NCKAP5, CNDP2, TIMP2, SPOCK1, CSNK1G1, MAP3K4, KCTD19, IRX2, PCYT1A, ANTXR2, MAGI2, GPR68, METRNL, ADGRD1, IL7, TAFA5, MEAK7, TTF2, GRK4, SPTA1, CD200R1, SPRR2F, TREML2, SLC11A1, VWF, MIDEAS, FGD6, CCR4, CDK6, ECM1, PGAM1, LYPD5, GLRX, C6orf47, GRAP2, SH2D3C, HOXA2, NIBAN1, JOSD1, EBF3, FPR2, VMP1, RALB, UTRN, STAMBPL1, HDAC2, ANKRD40CL, RNF145, BIVM, SPNS3, SLC6A3, KCNK5, RASA3, PHLPP1, TSHR, CDKN1A, ALKAL2, RAB11FIP4, IL22, ST3GAL1, RPS6, CCNJL, VWA3B, VIM, PTPRE, NOSTRIN, HTRA1, MUC7, SEMA6C, LRBA, ARHGEF2, HMGB2, SYNPR, PDZK1, CAMK1D, MITF, PLAAT5, MGRN1, GNA12, RFX4, CRTAM, DAPK1, SHANK3, UHRF1, STX1A, BBC3, SH3BP5, GZMB, CDK14, GRIK1, ZBTB20, C3AR1, PLXNA4, EHF, TMEM213, SLC39A11, CCDC167, PRKAG2, ACAP1, LRRC15, GJD2, EXD3, CBX1

Column: DataSheet3.xlsx-Raw_data_figure_1c-d-Gene
Caption: Click here for additional data file
Genes (581): KIAA0513, ADGRE3, IL1RAP, RFTN1, CD68, FUT2, OSMR, CREB5, ADAM29, SMOX, TNFSF14, CHL1, FBXO44, GRAP2, GSE1, MYT1L, SH3BP2, B3GNT2, NR1H4, IL1RN, DRAXIN, TRIM58, APBB2, TEAD1, SLC17A3, LIF, SPRED2, DNASE1L3, ANKRD11, SYNPO, CBFA2T3, PROM2, IL21, KCNIP4, CBLN1, DPP6, FOXP1, CFAP20DC, HOXB3, TMPRSS12, KRTAP24-1, APBB1IP, IKZF1, PLEKHG6, ZC3H7B, LPIN1, DCD, PPP2R3A, HHLA2, SIGIRR, MAP1LC3B2, KCNH2, IL7, SH3BP4, CHI3L2, MOB3A, TNS1, PFN3, KRTAP21-1, TNFRSF9, KLHL33, LGALS1, MITF, TRIM2, ST3GAL1, MYO3A, HLA-DRA, PCED1B, HRH1, TRAF1, OR5P3, GCNT2, DHRS9, SLC11A1, HOXA5, RARA, NGLY1, SLC39A2, MUC13, IL4R, ZBTB7A, ATXN1, ACTRT2, OC90, PLEKHN1, MYO1G, HEG1, SPRR2D, NOD2, BCL6, S100A3, ZEB2, FERMT2, PTPDC1, ADAT3, CDH8, AQP9, HS3ST5, ENO1, RBFOX3, CST9, PLD1, PADI4, HRH2, CLDN14, REG1A, C20orf141, SLC25A2, SLC7A14, PPP2R2B, SCMH1, MAP4, IL27, IL32, KCNA4, SELPLG, SYTL2, MS4A3, PSORS1C1, ZNF233, OR8D2, KRT3, LAMA3, RIN1, CARD16, MLKL, NCOR2, C1S, NLRC5, SECTM1, SGSM1, RUBCN, ADAM28, LRRC2, NKAPL, CAB39L, DDO, NTNG1, GPR15LG, HEPACAM2, NR2E3, KCNAB1, KDM2B, PIK3R5, PHLDA3, IFI27, ATP10D, FCRLB, KCNMB2, TDRD10, HK1, ZNF560, IRX1, ATP2B4, LRRC8D, TIPE2, GDNF, CCDC43, ZNF177, KRTAP1-5, TBXAS1, CLDN10, EVA1A, HLA-DPA1, SERPINA1, S100A8, GCSAM, ZC3H12D, CCHCR1, OR9Q1, TNFSF13B, JDP2, GZMB, VNN2, CHRM2, NOD1, AQP4, TMEM108, P4HA1, CRABP1, HTR3A, CCL2, S100A10, ABCC3, NNMT, C3, MEFV, GRXCR1, CD28, COL9A2, SORBS1, OAS2, GRM1, FAM107B, FPR3, IQCK, PPP1R18, OLFM4, RAB11FIP3, PIGZ, IQUB, PRKAG2, NDE1, ATP1A1, ANXA4, RAPGEF5, ETS1, PRKAR1B, CRISPLD2, FXYD3, ABCC9, SPRR4, EVX1, CST7, P2RY6, CCR4, MYH6, PHC3, NR3C2, HDAC4, HRNR, MAPK4, MT2A, CSF2, TMEM213, CIMIP4, FCRL3, BARHL2, CD9, LRG1, CDKN1A, UNC13C, DDR2, HOXA4, CD82, RGS17, PMEPA1, TENM4, CYFIP2, TREML2, VIM, SLC17A2, SPATS1, CAMKK2, CD200R1, TENM2, MVP, MYOZ3, SMCO4, BST2, SMAD6, PAG1, HMGCLL1, FARS2, NEIL3, CLVS1, C2CD2, CGN, ADA2, CNTN5, ACTL8, PPARD, LYPD5, LGALS2, SGK3, ANKRD40CL, IRAG1, ZFAT, STAT5A, SPTA1, IL12RB1, ARF1, ZNF667, ICAM2, DOC2A, CDON, ARHGEF3, EXD3, INPP4B, CPLX2, ZBTB4, SBF2, NEK6, KSR1, RASSF2, TNN, BGLAP, ZHX3, CD109, CLEC1A, MKLN1, TP73, OR5AS1, LINGO3, LPP, GRIK1, LSP1, MAMSTR, CXCR5, TAGLN2, C6orf47, EPDR1, MEIOC, CTSZ, PLSCR4, RFLNA, CDH9, PRICKLE2, KRTAP27-1, HPCAL1, ESPNL, N4BP2, PSMB8, RASGEF1A, ZNF577, DUSP14, PCYT1A, SYPL1, PPDPFL, TRIM31, IRF2, SLC2A9, EPB41L1, TAFA2, HIVEP2, UNKL, FAM168A, SRC, TSPAN18, H6PD, CCL20, ZNF385B, VEGFA, NOSTRIN, SP1, NEDD4L, SMPD3, LAT2, GTF2A1L, STAMBPL1, DNMBP, ALX1, SPINK13, TM4SF1, AEN, GNG7, NCOA4, FAM110C, TNFSF13, CARD11, CYTH3, DTNA, SLAMF8, PDZK1, CLEC10A, CA3, UBC, CASS4, ZC3H12A, FHIP1A, ARHGEF2, C10orf90, MEGF11, SLC9A9, NAV2, CCR6, PI15, PTPRE, ZNF217, KCTD12, UHRF1, SPRR1B, NSD1, FILIP1, MBP, GCSAML, GPX5, HAVCR2, GLRX, HECW1, MFSD1, PPT2, NPFFR1, RHOG, RBBP8NL, IFNLR1, LOX, CCL5, ZIC4, PANK4, PAK6, PPP2R2D, CPNE1, HIVEP3, CASP8, SPATS2L, CUEDC1, KIAA1143, OVCH2, APOL6, ANKS1B, IL33R, F2, TLX3, CLDN17, STK40, CAV1, SERPINB12, PLAAT4, HTR1E, SEMA3B, ZBTB20, ARTN, P4HA3, AZU1, IFI35, EMP3, LGALS12, TRIM15, SPRR2F, KIDINS220, SLC8A1, IRF8, IL1B, JCHAIN, NECTIN4, MGP, TFPI, GIT1, SIRPA, FBN2, CLEC2B, ZSCAN18, FNDC4, LHX8, IFI16, RABGAP1L, DNAH9, PARP4, FURIN, RANBP3L, ATG7, PTX3, MUC7, ZNF516, CLMN, TLN1, CATSPERT, GMEB1, TMEM79, RCAN2, KCTD1, SLC38A1, MOV10L1, ODAD1, VNN1, PPP1R17, MUC6, TM4SF4, RBFOX1, SPRR2G, NMNAT3, TEKTL1, SLPI, TBX20, CCL24, FEZ2, MBD6, SLC16A3, PCDH8, MLC1, KCNA6, P4HA2, COL8A1, RNF216, PNPLA1, CBLN4, TH, CNDP2, DGKA, CCDC70, RIMBP2, STARD13, GARIN3, CBX1, PDE4C, EPPIN, RAB25, MPO, ATF7IP, PAX3, GREM2, ANO2, ARPC1B, GBP4, M1AP, DLC1, CORO1C, SBNO2, TNFAIP6, ACAP1, N4BP2L1, GPR132, GFAP, SPRR3, VWF, MIDEAS, ZIC1, C1orf21, ARHGAP1, SPTLC3, ITGAL, LEP, ISG20, ADGRL4, VAMP2, ITGAE, KRTAP2-4, RUNX3, GPR68, SH2B3, TNR, RNF44, GAL3ST1, S100Z, USP44, GJB2, KLHDC7B, ANXA2, OPRK1, FHIT, SH2D1B, WIPF1, SINHCAF, TAGAP, S100A12, RFX4, CHD9, KRTAP19-8, SIRPB1, ROBO1, SEMG1, RUNX1, GJD2, HOXA3, SLC6A6, CLC, GLIS1, CASP10, P3H2, MEGF10, RNASE7, BLK, BICDL2, GRM3, CALHM3, MARCO, SLITRK1, KIAA1217, APOL1, GSN, CHRNA6, SLC27A6, TSPAN8, DAB1, MMP27, CAVIN3, LEPR, FPR2, LCE2A, PDZD2, CHRM3, PLEKHG4, LRRC15, LRRC25, GHSR, SH2D7, PI3, IL22, UBD, TLR6

Column: DataSheet3.xlsx-Raw_data_figure_1f-Tag
Caption: Click here for additional data file
Genes (650): HDGFL3, CDH1, OPRL1, PIK3R5, RARB, NCK1, ADA2, PSMB8, CD40, BDNF, EDNRA, CD14, ACKR4, PRKCA, NPR1, HBEGF, UCN, IL6R, BLNK, PDGFRA, GLP2R, PLAU, NCK2, PLXNB1, FAS, IL10, IL2RA, TNFRSF9, EPOR, ACVR2A, CD209, ACKR2, CXCR4, PTHLH, MSR1, STING1, KLKB1, SEMA6A, VEGFC, CLDN4, ANGPTL3, FGF7, FABP5, IL27RA, PGF, IL2RB, FOS, WFDC2, CD28, F2R, TYK2, PLCG2, IFNGR1, LTA, IRF1, ANGPTL4, MICB, NRP1, PROC, S100A10, IL16, ANGPT4, AGER, LTBR, LEFTY1, NR2F2, TMSB4X, NR2E1, BIRC5, SEMA4A, NR1H3, ROBO3, OSMR, SYK, LAT, XCL2, SEMA6D, TRIM22, PPARD, APOBEC3F, PSMD6, CXCL10, CRABP1, SEMA3D, MX2, DEFB1, EPO, HLA-DOA, PAEP, SAA1, OLR1, AREG, TAP1, CASP3, TUBB3, PIK3CD, TEK, PDK1, SLPI, CCR5, TNFSF14, NR1I3, XCL1, FCGR3A, PIK3R2, CCL18, S100A2, CXCL8, VIM, TNFRSF10A, IDO1, HAMP, TNFRSF25, C8G, RNASE2, TLR2, FAM3B, HLA-DMB, GREM1, FGF14, ACKR1, ACVR1C, ERAP2, RBP7, TPM2, TYMP, GDF7, NFKBIZ, ACO1, GPI, APOM, BMP6, TAPBPL, NRP2, CD72, KLRD1, FLT4, TNFRSF18, CD1D, LCN2, RARG, PTGS2, ENG, SLC11A1, CD244, EGF, IL20RB, PLXNB3, TAFA5, CHGB, BMP1, NGF, OASL, GDF6, GCGR, MUC4, BMP2, NR2F1, VTN, TNC, SH2D1A, RAC2, EDN2, NUDT6, TMSB4Y, PLTP, GRAP2, PIK3CG, ACKR3, CCR7, S100A9, IL32, CXCL3, OXTR, JAG1, ICOS, EDNRB, TNFSF10, INHBB, S100A3, FGA, GDF9, CCRL2, CX3CR1, IL18, FABP6, CTF1, ITGB2, MCHR1, LRP1, MAP3K8, CTLA4, C5, CD70, INHA, NFATC2, IGF2, KL, NR6A1, PDIA3, IFNLR1, FCER1G, IL12RB1, HSPA1B, TGFBR3, IL18RAP, AEN, HLA-B, TSHR, NR1D2, NFATC1, IL17RD, PLXNA3, CD40LG, FGR, IL6, APLN, IL12RB2, PPARA, CCR1, PROCR, IFI30, CANX, ARG2, FGF11, SST, LGR4, APOBEC3C, IL22RA1, SOS2, C5AR1, ISG15, NFATC4, DUOX1, TNFRSF10D, HLA-DPA1, APOBEC3G, TLR8, IRF3, SYTL1, HLA-DRB1, CCL3, OSM, ESRRB, TG, IL10RA, CALCA, IFNGR2, CXCL1, CXCL12, NGFR, ZC3HAV1L, IL18R1, AQP9, SCG2, PML, LYN, IL21R, HLA-A, NMB, TNFRSF12A, RAET1E, EBI3, VEGFB, HLA-DRA, TNFRSF1A, BST2, PRLR, NR3C2, TKFC, PSME2, SH3BP2, PLCG1, GNLY, LMBR1L, TGFA, CRLF3, FGF18, PRKCQ, CRIPTO, LGR5, BTC, NOS2, IL7, ANOS1, PTGFR, HLA-DRB5, PLXNA1, NR1H4, FCGR2B, HCST, IL17RE, NR3C1, TIE1, RAC3, PRDX1, OGFR, HSPA2, BCL3, PDGFD, NFAT5, GNRH1, INSR, CCL28, GNAI1, IKBKE, ESRRG, IL1RAP, LTBP4, MAP3K14, INHBE, FGFR2, CD74, STC2, SEMA3G, CD22, CD79B, CHIT1, THPO, CD247, BMP8B, PLXNC1, PTGER1, HLA-DPB1, CXCR2, S100A16, ANGPTL2, ALB, SEMA3B, HLA-DQA1, LIF, MAPT, LTBP1, FCGR3B, TNFSF13B, TAPBP, HLA-F, CTSS, LBP, AP3B1, FLT1, UNC93B1, TYROBP, DLL4, ITGAL, HLA-DMA, CD48, PTAFR, WNT5A, SHC1, VEGFA, RAF1, ADM2, SSTR1, FGFR3, CBLC, IL24, CYSLTR2, TNFSF12, CARD11, PLXNA2, CCL5, CHP1, CBLB, LILRB3, CMTM3, BTK, SEMA3A, GFAP, SAA2, C3, TAP2, CCL20, HLA-DQB1, NR0B2, NR4A1, APOD, KITLG, TNFRSF10B, MASP2, TNFSF8, RIGI, FPR1, CD4, MET, TNFSF4, HLA-DQA2, ZYX, MALT1, TACR1, CD86, SORT1, BID, MYDGF, S100A11, TNFAIP3, S1PR1, BMP8A, TNFSF9, ANGPT1, CTSE, DUOX2, C3AR1, FABP4, AZGP1, ADRB1, RELB, SLIT2, OGN, NR4A2, AR, PIK3R3, FPR2, TNFRSF14, CCN2, CSF2RA, CALCR, GDF15, FYN, CKLF, CSF1R, AVPR2, HRAS, VAV3, TFR2, PDGFRB, IFITM1, ELN, TGFB1, HNF4A, CYSLTR1, HSPA4, ACVR1B, CXCL11, FGF1, CXCL13, CX3CL1, XCR1, OSGIN1, SDC1, IL7R, NTS, S100A8, PNOC, HRG, HLA-G, IRF7, DES, CCL2, TNFRSF1B, CD79A, BPHL, CCL4, LCN12, VDR, LTB4R, NOS1, LANCL1, S100A14, TNFRSF4, APLNR, ADM, PDGFA, CXCR3, SH2D1B, LIFR, PTGER4, INHBA, HLA-E, REG1A, S100B, RFXANK, LGR6, PTGDR, CD3G, CXCR1, TMSB10, NR1D1, TNFSF15, CSRP1, ITK, HSPA8, CHUK, B2M, PF4V1, ZAP70, IL15, PTH1R, TLR3, SPINK5, CR2, TPT1, JAG2, NR4A3, PTPN6, CXCL9, SDC3, TLR7, PTPRC, TNFRSF11B, F2RL1, CCL4L2, APOBEC3H, CSF3R, WFIKKN1, PLAAT4, PLXND1, GMFB, IL17RA, PTGER3, CETP, MIF, MASP1, ICAM1, MMP9, PI3, PLXNA4, LYZ, CMTM7, CCL3L3, PSME3, NFKBIA, PGR, CXCL5, SEMA6B, IL3RA, NOD2, CCL22, GMFG, LIMS1, GRK2, AGT, CCR4, TGFB3, LTF, AMH, IL2RG, CCR10, KDR, IL10RB, S100A6, NR5A2, ACVRL1, ULBP2, SEMA4C, BACH2, CXCL2, GZMB, ISG20, HFE, MC1R, EGFR, CNTFR, SEMA4B, CD3E, BMPR1B, MICA, IL23A, HMOX1, GPR17, CD3D, GPER1, FGF9, BMP5, CAT, CMTM1, FLT3LG, CIITA, CXCR6, CXCL6, KNG1, CD8B, ROBO2, IL15RA, PDCD1, OAS1, LTB4R2, VEGFD, LCP2, NFKBIE, PTX3, SEMA6C, BMP7, CALCRL, IRF9, MARCO, CSF1, CXCL16, EDN1, NDRG1, SEMA5B, GHR, STAB2, LCK, SEMA3F, S100A1, HSPA6, ESM1, HLA-C, NRG3, CRP, GBP2, SEM1, LTB, IL34, NOX4, GDF11, FASLG, CMTM4, CMKLR1, HLA-DOB, SDC4, CYBB, AVPR1B, IL13RA2, TMPRSS6, PDGFRL, IL4R, PDGFB, HSP90AA1, INPP5D, NEDD4, LEPR, SEMA5A, PTGDS, APOH, MDK, RARA, FABP7, RASGRP3, GREM2, VAV1, CSK, CD8A, SCTR, THRB, CSF2RB, NOD1, IL33R, PRF1, TNFRSF13C, IFNAR2, ANGPTL1, VCAM1, TNFRSF11A, PLAUR, SHC3, APOBEC3A, HCK, SHC2

Column: DataSheet3.xlsx-Raw_data_figure_1f-Symbol
Caption: Click here for additional data file
Genes (651): CMTM4, TNFRSF4, APOBEC3G, SHC3, FGFR3, PGF, CSF2RA, CD79A, PDGFRA, NCOR2, CLDN4, FGF9, F2R, CHP1, CD209, TNFRSF9, IL18, EGFR, BMP6, APOBEC3C, IFITM1, HSPA8, HSPA2, ACVR2A, TIE1, ESRRB, S100A2, NOX4, BID, XCL1, TNFRSF25, S1PR1, HSP90AA1, MET, MARCO, GDF11, SCTR, S100A9, LTBR, CCL5, TLR8, TNFSF10, FLT3LG, PAEP, RARG, SEMA3F, CXCR3, CD1D, APLNR, ITGAL, GNAI1, IL18RAP, KL, S100A14, PLXNC1, CASP3, S100B, CD14, FPR1, UNC93B1, NR1D1, SH3BP2, CCL3, AVPR1B, TYROBP, S100A11, PRDX1, IRF1, HLA-DQA2, GPER1, C3, APOBEC3A, HLA-DOA, CD3D, IFNGR1, ROBO2, DEFB1, INHBE, RAC3, FABP6, HNF4A, TNFSF8, GCGR, HSPA6, VEGFB, PRLR, CRABP1, NTS, SAA1, BIRC5, UCN, CCL20, DUOX2, IL2RG, RIGI, LYZ, RARB, HLA-DMA, FABP5, CD244, RELB, NPR1, KITLG, PTGER4, PTGDR, MMP9, PLTP, ISG20, CTLA4, TAP2, PLXNA3, CAT, CYSLTR1, FGF14, DUOX1, PTHLH, PDCD1, CRP, NEDD4, F2RL1, NR6A1, SEMA3B, FOS, TNFRSF18, INHBB, ANOS1, TNFAIP3, NR3C1, PLXNA2, VAV3, OSGIN1, IL4R, EDN1, ITK, FPR2, TKFC, MAP3K8, MICB, FCGR3A, OGFR, PTPN6, CMTM3, B2M, TNFSF13B, CKLF, VTN, PTGER1, GPI, HLA-DRB1, CD40LG, CHGB, NOS2, PNOC, TYK2, PIK3CD, EDN2, AGER, PDK1, PTX3, GRK2, CIITA, HLA-A, ICOS, HCST, SEMA6C, FGF1, IL2RB, AGT, ACKR4, CCL2, CCR1, GPR17, TMSB4Y, IFNAR2, HAMP, HBEGF, AQP9, BMP8A, TAPBP, EDNRA, INHA, BST2, SH2D1A, NRP2, LAT, TNFRSF12A, CCL3L1, PSME3, MX2, FGF18, VDR, ACVRL1, SEMA4A, PTPRC, TPM2, IL23A, BMP2, NFATC2, EBI3, TMSB4X, FGF7, MASP2, BACH2, XCL2, TNFRSF14, NR4A3, IL10RB, ADRB1, NR4A2, NFKBIZ, CBLC, FGFR2, BMP7, NR1H4, TGFA, IL18R1, SSTR1, C8G, HLA-DQB1, GZMB, TNFSF15, TAP1, PGR, GBP2, TNFSF14, TLR2, NCK2, CXCL2, HLA-E, CXCL10, OASL, TACR1, FCGR2B, SEMA3A, HLA-DPA1, HRG, PDGFB, CETP, APOBEC3H, LEFTY1, CX3CR1, CD8B, ERAP2, TYMP, ACVR1B, BPHL, ACO1, MICA, IL24, IL1RAP, CD247, ULBP2, CTSS, CARD11, GDF15, ACKR1, PF4V1, FYN, IFNLR1, NFKBIE, SORT1, TGFB1, HLA-DRA, NRG3, TNFSF9, LIMS1, RAC2, LIF, MUC4, WFDC2, PDGFRB, CXCL12, PLCG1, ANGPTL2, CCN2, C3AR1, SDC4, ENG, CD3G, CRLF3, KLRD1, SCG2, PROC, JAG1, WNT5A, CSK, SST, ICAM1, PTGER3, FCGR3B, TNFRSF11B, TLR3, HLA-G, TNFRSF1B, CXCL13, PLXNA1, LTF, HFE, LTBP1, CXCL5, MAPT, MC1R, ANGPT4, IDO1, LTB4R2, MALT1, PLXNB1, AVPR2, CSF3R, INPP5D, XCR1, SAA2, S100A8, CXCL16, OGN, IKBKE, TSHR, IL7R, EGF, LCP2, NR5A2, PDGFA, RBP7, CCL22, SPINK5, CD70, TMPRSS6, LEPR, PLXND1, SHC2, IL10, TNFRSF10D, ADM, HLA-DQA1, GREM2, IL2RA, TG, LIFR, ZC3HAV1L, CXCR4, CXCL11, PTGS2, SLPI, LCK, OSMR, IL6R, PSMD6, MYDGF, HSPA4, TMSB10, TLR7, SEMA5B, NGF, CD8A, SEMA6D, FABP7, IL12RB2, STC2, HLA-DMB, PLAU, NFATC4, NR1H3, ADA2, RNASE2, CD86, THPO, IL15, BTK, IL3RA, VCAM1, TNFRSF1A, CDH1, SOS2, APOBEC3F, FLT4, CYBB, CHUK, REG1A, GFAP, SYK, IL12RB1, TNFRSF10B, BCL3, BTC, KLKB1, HRAS, S100A16, GHR, IRF7, NR4A1, CD3E, LGR6, IGF2, HLA-B, RAF1, S100A6, ZYX, S100A10, DES, THRB, ANGPTL1, SEMA3D, MCHR1, OSM, JAG2, HLA-DRB5, CMKLR1, NR2E1, LCN2, PRF1, BMP8B, APOM, CNTFR, PDGFD, STAB2, OPRL1, NFAT5, CALCRL, VEGFC, CALCA, ESM1, IL7, CD40, IL32, LANCL1, TPT1, GMFG, GMFB, PI3, GNLY, PSMB8, CXCR2, CSF1R, VAV1, WFIKKN1, CHIT1, PTGDS, FAS, CXCR1, APOD, CD48, DLL4, IL34, INHBA, PLXNA4, ANGPTL4, LRP1, SEMA6A, HLA-C, FAM3B, NR2F1, FABP4, SH2D1B, TGFBR3, IL20RB, ACKR2, CCR4, PTAFR, SDC1, IL15RA, CCL28, TNFSF4, S100A3, CD74, CD22, HCK, NGFR, NDRG1, GNRH1, CSRP1, CYSLTR2, PRKCQ, IL17RE, PROCR, ANGPTL3, LTB4R, IL22RA1, IL17RD, AR, LBP, TNFRSF13C, TAFA5, PLXNB3, NMB, CXCL1, ELN, PLCG2, SEM1, CD72, CD28, HMOX1, SHC1, NOD2, LTB, PTH1R, ANGPT1, OAS1, LILRB3, FGR, HSPA1B, ACVR1C, FCER1G, EDNRB, FASLG, PTGFR, CXCR6, TUBB3, VEGFA, IFNGR2, AREG, SEMA4B, CCL4L2, CMTM1, IL21R, IL33R, NUDT6, SYTL1, OXTR, GDF6, ADM2, TRIM22, LGR4, CRIPTO, IL10RA, CSF2RB, RFXANK, LYN, HDGFL3, BMP1, CCL4, HLA-DPB1, CBLB, CX3CL1, CCR5, APOH, CXCL9, ZAP70, IL17RA, EPO, SLIT2, NRP1, ACKR3, IL13RA2, EPOR, CALCR, PDGFRL, ESRRG, GLP2R, BDNF, TGFB3, NOD1, CXCL8, IRF9, NFATC1, VIM, ISG15, ITGB2, PLAUR, GRAP2, FGF11, AMH, IL6, PML, INSR, PIK3R5, CSF1, NR0B2, ARG2, NR1I3, CMTM7, SEMA5A, MSR1, S100A1, TNC, MASP1, PIK3CG, AP3B1, AZGP1, IL16, HLA-F, SEMA6B, CCR10, SEMA4C, VEGFD, APLN, SLC11A1, LMBR1L, LTBP4, BMP5, IFI30, RASGRP3, CTF1, CR2, BLNK, LTA, TNFSF12, MAP3K14, BMPR1B, NR2F2, CD4, TAPBPL, RAET1E, CCRL2, NCK1, OLR1, PIK3R3, NOS1, PPARD, MIF, PLAAT4, CANX, LGR5, PRKCA, HLA-DOB, C5, SEMA3G, KDR, PPARA, IRF3, CCL18, CCR7, TNFRSF11A, FGA, SDC3, C5AR1, FLT1, LCN12, ALB, CXCL3, GDF7, CTSE, PDIA3, KNG1, PIK3R2, GDF9, STING1, CXCL6, IL27RA, NR1D2, GREM1, NR3C2, TEK, PSME2, TNFRSF10A, NFKBIA, CD79B, TFR2, ROBO3, AEN, RARA, MDK

Column: DataSheet3.xlsx-Raw_data_figure_1h-Tag; DataSheet3.xlsx-Raw_data_figure_1h-Symbol; DataSheet3.xlsx-Raw_data_figure_1j-Symbol
Caption: Click here for additional data file
Genes (26): VEGFA, CCR4, RARA, IL12RB1, IL1RAP, SLC11A1, AEN, PSMB8, CCL5, IL7, ITGAL, VIM, NOD2, C3, GRAP2, CD28, SLPI, IL32, NR1H4, CCL20, HLA-DRA, REG1A, HLA-DPA1, TNFSF13B, BST2, TNFSF14

Column: DataSheet7.xlsx-Raw_data_for_figure_5e-Tag
Caption: Click here for additional data file
Genes (342): MAPT, PI3, OASL, ANGPTL3, CXCL6, SH2D1A, S100A1, ITK, LBP, GRAP2, CD8B, AVPR1B, IGF1R, APOBEC3C, TGFBR3, IL1R2, HLA-DMB, CAT, PGR, CXCL9, CD8A, CD4, CD3G, PI15, MICB, CTLA4, PAEP, S100A9, PLXNA4, SECTM1, HLA-DPA1, IL10, KNG1, TXK, CALCR, HLA-G, TGFBR2, KLRK1, FCGR3B, C3, LYZ, CXCL8, PIK3R5, PLXNC1, FGF13, PLAUR, IFI30, MASP1, THRB, SST, LCK, PRLR, PTPRC, ANGPT1, GNRH1, FGA, GCGR, SSTR1, KDR, TLR2, GREM1, MX2, CRP, SEMA3D, ICAM1, ICOS, CCL3, CCL4, XCL1, PLTP, GZMB, HAMP, MC1R, FGR, LTB4R2, PDCD1, TLR8, IL2RG, ANGPTL1, BMP6, CTSG, MARCO, PDGFRL, S100A11, PTPN6, LGR4, IL2RA, CCL18, SEMA6D, CD14, CTSS, EBI3, KITLG, GNLY, NR4A1, SLC11A1, HLA-DPB1, NGFR, CXCL14, NCR3, CCR5, EDNRB, BMP1, LTB4R, HLA-DQA1, CSF1R, LCP2, BMPR1B, CTSE, IL1B, IRF7, APOBEC3A, PRKCB, LCN2, TYROBP, IL22RA1, IL10RA, CCL4L2, COLEC12, CARD11, TLR7, IKBKE, PLA2G2A, ISG20, IL21R, FAM3B, LIF, SEMA4A, FABP6, NR3C2, CD3E, SAA1, NOS2, NOD2, IL23A, GPER1, RAC2, CCL5, ESRRG, FPR2, CD74, MMP12, GIPR, AGER, IL18RAP, HCST, BTC, MDK, NR2F1, NR1D2, HLA-DQA2, FGF9, SCG2, IL6, SLC10A2, ROBO2, INPP5D, ZAP70, WFDC2, CCL20, HLA-DRB1, PTGDR, SYTL1, PCSK1, CXCL13, NFKBIZ, HLA-F, S100A14, SEMA7A, C3AR1, LTB, LTF, APOBEC3H, CMTM7, FPR1, LEAP2, TNFRSF18, TNFRSF13C, OSM, SEMA3A, TNFSF13B, CSF3R, SEMA5A, SLC29A3, IL12RB1, CHIT1, SLIT2, TEK, TNF, CLDN4, CDH1, PTX3, HGF, FCGR2B, LMBR1L, INHBE, TUBB3, XCR1, HLA-DOB, BIRC5, PLXNB3, CALCRL, IFNG, PDGFD, IL12RB2, C8G, TNFRSF9, IL1RN, TNFRSF25, S1PR1, TMPRSS6, CXCL2, AMH, OLR1, FGF12, EPO, PTAFR, C5AR1, CXCL11, BCL3, HCK, PTGER3, TNFSF8, PTH1R, CD3D, LAT, CCR1, CXCL10, CCR4, CD72, ITGB2, CCR7, DEFB1, IL20RB, FASLG, CIITA, CYBB, PF4V1, UCN, IRF5, IL17RD, PTHLH, KLKB1, CD40LG, CXCL3, ESR2, XCL2, CD247, CXCR3, CD244, APOBEC3G, HSPA6, CSF2RA, CCL19, EGF, HLA-DMA, PROC, CD70, BMP5, PIK3R2, NRG2, GHR, RBP7, ROBO3, S100B, BTK, TGFB2, TNFRSF11A, SOS2, CD79A, IL2RB, IL32, CD86, SFTPD, AVPR1A, IL15RA, APLNR, SDC2, FLT3LG, CXCR6, FCER1G, LIFR, REG1A, NR2E1, KL, CRABP2, TMSB15A, RORC, CCL22, CXCL1, WFIKKN1, TACR1, AQP9, MSR1, ABCC4, CSF1, LTA, CMTM4, CXCL5, PLAU, CD48, S100A2, S100A8, LILRB3, SEMA3G, GDF6, ITGAL, APOH, OPRL1, IL16, VAV1, CYSLTR2, FLT1, TFR2, MMP9, SAA2, RNASE2, PLCG2, IRF1, IL7R, TNFSF14, BMP7, TNFSF9, OXTR, CXCR1, FGF1, FCGR3A, ESM1, IL17RE, CD28, AGTR1, BMP4, PAK3, STAB2, RARB, TYMP, HLA-DRA, MAP3K8, TNFRSF8, HLA-DOA, NPR3, IRF9

Column: DataSheet4.xlsx-Raw_data_for_figure_2b-Term
Caption: Click here for additional data file
Genes (8): TNFSF14, TNFSF13B, CCR4, BST2, SLPI, NOD2, SLC11A1, VIM
